Gene lists read by software from the paper's tables and supplementary files (Rummagene). Names were converted to human gene symbols, whatever the organism studied; row order is not kept.

Genes (30): HSP90AA1, ESR1, CCND1, ADORA2A, STAT3, IL1B, MMP2, APP, HSP90AB1, AKT3, CDK1, CDK5, NR3C1, CASP3, EGFR, PIK3CA, MAPK1, AKT2, BCL2L1, PPARG, HDAC6, GRB2, SREBF2, SIRT2, ADA, PTGS2, JUN, NCOR2, PNP, MTOR
Column: IPHB_63_2471844.nxml-Table_3-Betweenness

Genes (30): MAPK14, MDM2, STAT3, PTPN6, CASP3, IGF1R, MAPK8, JAK2, CCND1, JUN, BCL2L1, PTPN11, HSP90AA1, PGR, AKT2, MAPK1, MTOR, GRB2, MAPK3, EGFR, PIK3CA, ERBB2, AR, PIK3CD, JAK1, HSP90AB1, PIK3CB, ESR1, AKT3, PTK2
Column: IPHB_63_2471844.nxml-Table_3-Closeness

Genes (30): JAK3, JAK1, MAPK14, MAPK8, JUN, JAK2, ERBB2, HSP90AA1, PTPN6, PTPN11, PTK2, CDK2, CDK1, HSP90AB1, PIK3CD, CCNA2, MAPK3, CDC25A, ESR1, NCOR2, IGF1R, CASP3, PIK3CB, MAPK1, GRB2, AKT3, AKT2, STAT3, PIK3CA, EGFR
Column: IPHB_63_2471844.nxml-Table_3-Degree

Genes (30): MAPK8, MAPK1, MAPK14, IL6ST, PIK3CD, ERBB2, PIK3CA, JAK3, MAPK3, ESR1, PRKCZ, PGR, IGF1R, PTK2, AKT2, HSP90AB1, PTPN6, GRB2, HSP90AA1, JAK2, JAK1, EGFR, MET, MTOR, PRKCD, AKT3, PTPN11, JUN, PIK3CB, STAT3
Column: IPHB_63_2471844.nxml-Table_3-EPC

Genes (30): AKT2, PTPN6, CCNB1, JAK3, PIK3CD, PTPN11, IGF1R, EGFR, CCNA2, PDPK1, MET, CCNB2, JAK1, JAK2, PIK3CA, ERBB2, PIK3CB, IL6ST, PTK2, PRKCZ, STAT3, PLK1, CDC25A, PIK3CG, GRB2, CDK1, TOP2A, AKT3, AURKB, AURKA
Column: IPHB_63_2471844.nxml-Table_3-MCC

Genes (30): JAK2, ERBB2, HSP90AB1, IGF1R, PIK3CB, CASP3, PTPN6, HSP90AA1, PIK3CA, STAT3, PTK2, MAPK8, MAPK3, JAK1, PIK3CD, PLK1, MAPK1, CCNB1, ESR1, AKT2, CDK2, PTPN11, GRB2, CCNA2, JUN, CDK1, JAK3, AKT3, CDC25A, EGFR
Column: IPHB_63_2471844.nxml-Table_3-MNC

Genes (30): EGFR, AKT2, PIK3CD, ERBB2, AKT3, MDM2, MAPK14, AR, HSP90AB1, IGF1R, PIK3CB, BCL2L1, HDAC1, JAK2, STAT3, ESR1, CCND1, PGR, PIK3CA, MAPK3, MTOR, PTPN11, GRB2, NR3C1, ESR2, PTK2, HSP90AA1, JUN, MAPK8, MAPK1
Column: IPHB_63_2471844.nxml-Table_3-Radiality

Genes (30): PIK3CD, CDK4, GRB2, SIRT2, PIK3CB, CASP3, HSP90AB1, MTOR, NCOR2, CDK5, JUN, PNP, PIK3CA, ADA, AKT2, HSP90AA1, ESR1, STAT3, AKT3, HDAC6, EGFR, NR3C1, ERBB2, PPARG, CDK1, APP, MAPK1, SREBF2, CCND1, BCL2L1
Column: IPHB_63_2471844.nxml-Table_3-Stress

Genes (6): AKT2, EGFR, GRB2, STAT3, PIK3CA, AKT3
Column: IPHB_63_2471844.nxml-Table_4-Targets

Paper: PMC11878171
